Paper: PMC12170905
Gene lists read by software from the paper's tables and supplementary files (Rummagene). Names were converted to human gene symbols, whatever the organism studied; row order is not kept.

Column: 41698_2025_974_MOESM2_ESM.csv--N1_1
Genes (49): ABI3BP ADH1B AKAP12 ALKAL2 BMPR1B BNC2 CALD1 CAV1 CAVIN2 CCN2 CDO1 CLDN1 CLIC4 CNKSR3 CYP1B1 CYP4B1 DDIT4L ECRG4 EGR3 FGL2 FKBP5 GADD45A GHR GLUL INHBA KLHL29 LAMC2 MATN2 MME NBL1 NLGN1 OLFML2A OSGIN2 PAPPA PDK4 PTGDS PTN RARRES2 SDC2 SFRP4 SLC7A2 SOD3 STEAP4 TM4SF18 TNNC1 TNNT2 TNS1 USP53 WNT6

Column: 41698_2025_974_MOESM2_ESM.csv--N1_2
Genes (49): ACTA1 ADCY2 AGT ARPP21 ATP1A2 ATP1B1 BTNL8 CA3 CASQ2 CMYA5 COL19A1 ENTREP1 FABP3 FLNC FST HHATL HSPB3 IL20 KCNQ5 KIAA0408 KLHL41 LMOD2 MUSTN1 MYL1 MYOG MYOZ1 NEB PDLIM3 PDLIM7 PGAM2 PLAT PPARGC1A PPP1R14C RAMP1 SGCD SLCO5A1 STRIT1 SYNPO2 TGFB2 TNFRSF11B TNNI1 TP63 TPM2 TRIM55 TTN XIRP1 XIRP2 ZNF385D ZNF608

Column: 41698_2025_974_MOESM2_ESM.csv--N1_3
Genes (49): AEBP1 ANGPTL7 ANK2 ANTXR1 APOD BASP1 C7 CCDC80 CFH COL14A1 COL1A2 COL3A1 COL5A2 COL6A3 CRABP2 CREB5 CRISPLD1 CTHRC1 DPT EBF1 EFEMP1 ELN F3 FABP4 FAP FGFR1 FMO2 FN1 FSTL1 GFPT2 IGFBP7 KCNE4 KCNT2 LAMA2 MAP1B NTRK2 OLFML3 PCOLCE PCSK5 PDGFRB PI16 PLA2G2A PLPP3 PRRX1 SERPINE2 SNAI2 TFPI TWIST1 VCAN

Column: 41698_2025_974_MOESM2_ESM.csv--N1_4
Genes (47): ADAMTS4 AKR7A3 AP1S3 AREG BHLHE40 CAMK2N1 CCNO CLCA2 CXCL2 ECM1 EDN1 EFHD1 EFNA3 EGR4 ETNK2 GPNMB GSTM3 H1-2 H2BC21 H4C8 HES1 HILPDA ID3 MAB21L4 MAEL PEG10 PTX3 RAP2B RHOB RND3 RNF39 S100A14 S100A7 S100A7A S100A8 S100A9 S100P SAMD11 SDC1 SLC30A1 SPINK8 SPTSSB SRD5A3 SYDE2 TFAP2B TM4SF1 TRPV6

Column: 41698_2025_974_MOESM2_ESM.csv--N1_5
Genes (46): ANKRD28 ASPM ATAD2 CD247 CD52 CDCA7 CENPF CLSPN DOCK2 DTL DUSP2 EZH2 FABP5 FYN GBP4 GMNN GNLY GPAT2 GZMA GZMK H1-3 H1-5 H3C2 H4C3 HLA-DPA1 HLA-DRB5 HMGB2 HOPX ITGA4 KIF2C MYBL1 PRDM1 PTGS2 PTPRC RRM2 RUNX3 SLA SMC4 STMN1 TACC3 TNFAIP3 VCAM1 WIPF1 XCL1 XCL2 ZEB2

Column: 41698_2025_974_MOESM2_ESM.csv--N1_6
Genes (49): ACKR3 B3GNT5 C1QTNF3 CADM2 CCDC88A CCN1 CD14 CFHR1 CXCL14 DES FILIP1 FILIP1L FOXO3 GJA4 HBEGF HEYL HSPA6 ID4 IGFBP5 KIRREL1 LTBP1 NPPC NREP NRXN1 PCDH7 PLPP1 PXDN RBMS3 RBP1 RGS2 RNF150 S100A4 SEMA4A SESN2 SGMS2 SKIL SLC19A2 SLC26A2 SOD2 SPARC SPARCL1 SPOCK1 TGFBI THBS4 TMEM108 TRDN TUBB2B ZFAND2A ZSWIM6

Column: 41698_2025_974_MOESM2_ESM.csv--N2_1
Genes (46): ACTA2 ACTG2 ANTXR1 BICC1 CALD1 CCN2 CMYA5 CPE CRISPLD1 ECRG4 EDIL3 EDNRA EFEMP1 FBXL7 FBXO2 FBXO32 FGFR1 GRM7 ID4 ITPR1 KCNMB1 KCNQ5 KIRREL1 KLHL29 LMOD1 MAP1B MATN2 MOXD1 MYLK NRG2 NTRK2 OSR1 PLD5 RBMS3 RSPO3 SAMD5 SEMA5A SGIP1 SNAI2 SYNPO2 TGFBR3 TNS1 TP63 TPM2 VCAN ZFPM2

Column: 41698_2025_974_MOESM2_ESM.csv--N2_2
Genes (44): ADGRB3 AGAP1 ALPK1 ANKRD28 ARL5B BAG3 CACNA2D3 CACNB2 CAMK1D CD55 CHRM3 CNKSR3 ERBB4 ESRRG FAM107B FAM13A FNDC3B FOXO3 GULP1 HDAC9 INHBA KIAA0232 LRMDA LRP1B MYRIP NAALADL2 NCKAP5 NOCT NR3C2 NREP PDE4B PDK4 PHLDB2 PPARGC1A PRKG1 PTCH2 PTPRK RNF150 SMYD3 SORBS2 TRPV6 UBE2H UNC5C USP53

Column: 41698_2025_974_MOESM2_ESM.csv--N2_3
Genes (47): AFF3 ANKRD33B ARHGAP25 ATP8A1 BACH2 BASP1 BLK CARD11 CCDC88A CD38 CD53 CD83 CDCA7 DOCK2 EBF1 HLA-DMB HMGB2 IGF2BP3 KLHL6 LAPTM5 LAT2 LYN MAP4K4 MEF2C MME MYBL1 NUGGC PAG1 PAX5 PHACTR1 PLCL2 PLEKHG1 PTPRC RASGRP3 RASSF6 RFTN1 RGS13 RHOH RIPOR2 SEL1L3 SP140 STAP1 TMEM131L TMEM156 TOX WIPF1 ZNF608

Column: 41698_2025_974_MOESM2_ESM.csv--N2_4
Genes (43): AGBL4 CADM2 CDH18 CNTNAP2 CPA6 CTNND2 DPP6 DSCAML1 EYS FAT3 FBN2 GRID2 GRM5 KCND2 KIF26B LAMA2 LRRC4C LRRTM4 LSAMP NCAM1 NLGN1 NOS1 NRG1 NRG3 NRXN1 OPCML PCDH15 PCDH9 PTPRD RGS7 RIMS2 ROBO2 RYR2 SGCD SGCZ SNTG2 SOX6 SPOCK1 STK32B SYT1 THSD7B TRPM3 ZNF385D

Column: 41698_2025_974_MOESM2_ESM.csv--N2_5
Genes (47): ADGRF1 AHR ATP1B1 BMAL2 C6orf132 CAPN13 CAPN8 CFB CMPK2 CP CXCL8 FGD6 GOLM1 GPRC5A HERC6 IFI44L IFI6 IFIH1 IFIT1 IFIT2 IFIT3 IRAK3 ISG15 KRT81 LIPH MACC1 MICAL2 MUC1 MUC4 MXD1 PARP14 PDZK1IP1 PIK3R3 PLAAT2 PLEKHG7 PSCA QSOX1 RIGI RND3 RSAD2 S100A8 S100P SAMD9 SLC11A2 SYTL2 TFPI2 TMPRSS4

Column: 41698_2025_974_MOESM2_ESM.csv--N2_6
Genes (45): ADAMTS9 ALKAL2 ANKRD36C ANXA1 ATP6V1C2 CCDC85A CCL28 CD14 CD74 CHI3L2 CLDN1 CLU CNTN4 DAPP1 DEFB1 EFNA5 ESM1 FDCSP FMO2 FOXQ1 FSTL1 GLIS3 HLA-DRB1 HLA-DRB5 HMCN1 LCN2 LTF LY6D MCC MYO1B NCOA7 NEURL3 OSMR PROM1 RARRES1 RBP1 RUNX2 S100A2 SAMD12 SLIT2 SOD2 TF TFCP2L1 TGFB2 TNFSF15

Column: 41698_2025_974_MOESM2_ESM.csv--N2_7
Genes (48): ADH1B AGR2 AMY2B APOD C11orf96 C1QTNF3 C1R C1S C7 CALML5 CCDC80 CD3D CFH CHI3L1 COL1A2 COL3A1 COL6A3 CRYAB CTHRC1 CXCL14 FGL2 FYN GSN HLA-DRA IGFBP7 JCHAIN LYPD1 MYOC MZB1 NNMT PCOLCE PI16 PIP PLA2G2A PLAAT4 PRH1 PRR4 PSMB9 PTGDS PTN S100A4 S100A6 S100A9 SCGB3A1 SFRP2 SFRP4 SOD3 SPARCL1

Column: 41698_2025_974_MOESM2_ESM.csv--T1_1
Genes (47): ACKR1 AHR AREG ATP2C1 BHLHE40 C6orf132 CAPN13 CAPN8 CCN1 CHN1 CXCL2 CXCL8 EDN1 EDN2 EGR4 ERRFI1 FHL2 G0S2 GALNT14 GULP1 H1-2 H2BC11 HBEGF HES1 ID3 IER5 KPNA7 MAB21L4 MACC1 NCEH1 PARM1 PLK2 RAB32 RAP2B RDH10 RHOB RNF39 S100A14 SAMD11 SDC1 SFN SPTSSB THSD7A TM4SF1 TSPAN1 UBE2H UGDH

Column: 41698_2025_974_MOESM2_ESM.csv--T1_2
Genes (50): ADAMTS6 AMTN ATP1B1 CDKN2A CDKN2B CLDN1 CXCL3 DCBLD1 ENC1 EPHB2 EPHB6 F13A1 F3 FAP FBXO32 FN1 GADD45A GPNMB GXYLT2 IFIH1 IGF2BP3 IGFBP3 IGFBP5 INHBA ITGA2 ITGAV ITGB6 LAMB3 LAMC2 LMCD1 LYPD1 NCF2 ODAPH PALLD PDLIM7 PLOD2 PPP1R14C RND3 SEMA3C SERPINE1 SERPINE2 SLC26A2 SLCO2A1 SOX4 SPOCK1 TBPL1 TGFBI TSPAN2 WNT6 WNT7A

Column: 41698_2025_974_MOESM2_ESM.csv--T1_3
Genes (48): ANKRD28 CAMK4 CD2 CD247 CD52 CD53 CD83 CD8A CD96 CTLA4 DOCK10 DOCK2 DUSP2 FYN GBP4 GBP5 GZMA GZMK H1-3 HLA-DPA1 ICOS IFI44L IKZF1 IL7R ITGA4 ITK LAPTM5 LEF1 LTB PRDM1 PSMB9 PTPRC RGS1 RGS2 RHOH RIPOR2 RUNX3 S100A4 SAMD9 SLC30A1 SP140 STAT4 THEMIS TIGIT TNFAIP3 WIPF1 ZEB2 ZFAND2A

Column: 41698_2025_974_MOESM2_ESM.csv--T1_4
Genes (50): ANLN ASPM ATAD2 BLK CCNB1 CDC20 CDCA7 CDK1 CENPE CENPF CENPP CEP55 CLSPN DTL ECT2 EZH2 GMNN H2BC9 H3C2 H4C3 HELLS HMGB2 HMMR IL20 IQGAP3 KCNK12 KIF11 KIF14 KIF20B KIF2C LAT2 MKI67 NEK2 NMU NUF2 PADI4 POLQ PTTG1 RAMP1 RGS13 RRAS2 RRM2 SMC4 STAP1 STIL STMN1 TACC3 TREM1 UBE2T ZWINT

Column: 41698_2025_974_MOESM2_ESM.csv--T1_5
Genes (49): ACTA2 ADAMTS4 AEBP1 AKAP12 CALD1 CASQ2 CAV1 CD36 CDH6 COL14A1 COL1A2 COL3A1 COL5A2 COL6A3 CPE EDNRA ENPEP FABP4 FAM162B FILIP1 FILIP1L FSTL1 GJA4 GPAT2 H1-1 HEYL IGFBP7 ITGA1 KCNE4 MAP1B MYO1B OLFML2A PCOLCE PDGFRB PLAC9 PLAT PRRX1 PTN RGS5 SDC2 SEMA5B SMOC2 SPARC SPARCL1 SUCNR1 TDO2 TPM2 TWIST1 VCAM1

Column: 41698_2025_974_MOESM2_ESM.csv--T1_6
Genes (45): ACSL3 ACTL8 AKR7A3 APOD AQP3 ATP13A5 CA8 CFAP276 CLU CNTNAP2 CSTA CYP4B1 DPT EFHD1 EFNA3 ELOVL5 ESM1 ETNK2 FABP7 FDPS FGF12 FKBP5 GLUL GSTM3 GUSB H4C8 HMGCS2 HPGD KMO KYNU MBOAT2 NBL1 NPPC OLFML3 OSGIN2 PEG10 PGC PIP PRKAR2B SDR16C5 SPINK8 SRARP SULT1E1 UGT2B11 UGT2B28

Column: 41698_2025_974_MOESM2_ESM.csv--T1_7
Genes (46): AGR2 AKR1B10 ATP6V1C2 CAMK2N1 CAMP CCL20 CEL CRABP2 CRCT1 CRISP3 CXCL1 DUSP4 ECM1 FABP5 FABP6 FGG IFI6 IL1RN ISG15 IVL LCN2 MALL MCTP1 MUC1 PDP1 PDZK1IP1 PLA2G2A PSORS1C2 RARRES1 RFTN1 S100A6 S100A7 S100A7A S100A8 S100A9 S100P SACK1A SOD2 SPRR1B SRD5A3 STEAP4 TMEM45A TMPRSS11E TNFRSF10D TNFSF10 VAMP5

Column: 41698_2025_974_MOESM2_ESM.csv--T1_8
Genes (45): ABCA12 ADGRV1 AFF3 ANKRD36C AP1S3 CCNO CD109 CLCA2 CLGN FBN2 H2BC15 H2BC21 H3C10 HILPDA HMGCS1 IDO1 INHBB INSIG1 MAEL MNX1 MSMO1 NCKAP5 NPNT PDK4 PDZD2 PIK3R3 PRLR RASSF6 RIMS2 SELENOI SESN2 SGPP2 SIPA1L2 SLC19A2 SLC1A3 SLC7A11 SOX11 SPRY4 SQLE SYDE2 TFAP2B TFRC TRPV6 UGT2B15 ZNF281

Column: 41698_2025_974_MOESM2_ESM.csv--T2_1
Genes (40): ABCA12 ADAMTSL1 AGAP1 ANKRD30A ATP13A4 ATP2C1 BRINP3 C3orf52 CREB5 DNAH11 DOCK3 ELOVL5 ENPP3 FGD4 FGF12 FNDC3B GCNT2 HMGCS1 INPP4B KYNU LIPH MACC1 MYO3B NAALADL2 NCEH1 NCKAP5 PCDH7 PDLIM3 PIP5K1A PRLR RGPD2 RRP12 SLC19A2 SLC22A23 SMIM31 SMURF1 TMEM135 UBE2H USP53 USP54

Column: 41698_2025_974_MOESM2_ESM.csv--T2_2
Genes (45): ABCB1 ARHGAP15 CAMK4 CBLB CD2 CD247 CD52 CD8A CD96 CTLA4 DOCK10 DOCK2 DUSP2 DUSP4 EDARADD ELMO1 FYN GBP5 GZMA ICOS IKZF1 ITGA1 ITGA4 ITK PAG1 PDCD1 PRDM1 PTPN22 PTPRC RGS1 RHOH RUNX3 S100A4 SLA SP140 STAT4 THEMIS TIGIT TNFAIP3 TNFRSF18 TNFRSF9 TNIP3 TOX TRAF1 ZEB2

Column: 41698_2025_974_MOESM2_ESM.csv--T2_3
Genes (48): ACAT2 AGR2 APOD BNIP3 CALML5 CAPG CLGN CNTNAP2 CP CPE CSTA DDIT4 FABP6 FDPS FGG GUCY1A1 GUSB HILPDA HPGD IDI1 IGFBP3 MDK MSMB MSMO1 MUC1 MXRA8 NPNT OLFML3 PDZK1IP1 PHLDA2 PSAT1 PSORS1C2 S100A6 S100A7 S100A9 S100P SCD SCGB3A1 SDC1 SFN SOD3 SPTSSB SQLE TFPI TSPAN1 UGT2B11 UGT2B28 VAMP5

Column: 41698_2025_974_MOESM2_ESM.csv--T2_4
Genes (45): ALKAL2 ANKRD36C ATP1B1 B3GNT5 CCL28 CD14 CD74 CHI3L2 CLU CNKSR3 CNTN4 CXCL1 CXCL2 CXCL3 DEFB1 EFNA5 ESM1 FDCSP FMO2 FOXQ1 HLA-DRA HLA-DRB1 HLA-DRB5 LTF MCC NCOA7 NR3C2 OSMR PDE4B PROM1 RARRES1 RBP1 RUNX2 SDK1 SEMA4A SOD2 SORBS2 TCIM TF TFCP2L1 TGFB2 UBD UNC5C ZNF385D ZSWIM6

Column: 41698_2025_974_MOESM2_ESM.csv--T2_5
Genes (49): AFF3 ANKRD33B ARHGAP25 ATP8A1 BACH2 BANK1 BASP1 CALHM6 CARD11 CCDC88A CD38 CD53 CD83 CD86 CDCA7 CR1 EBF1 EIF2AK3 EML6 HLA-DMB HLA-DPA1 HLA-DPB1 HLA-DQA1 HLA-DQB1 IGF2BP3 KCNK12 KLHL6 LAPTM5 LAT2 LTB MAP4K4 MEF2C PHACTR1 PLCL2 PLEKHG1 RABGAP1L RASGRP3 RASSF6 RFTN1 RGS13 RGS16 RIPOR2 SEL1L3 SLC2A5 STAP1 TMEM131L TMEM156 WIPF1 ZNF608

Column: 41698_2025_974_MOESM2_ESM.csv--T2_6
Genes (46): ACTG2 ANTXR1 CALD1 CAV1 CCN1 CCN2 CHI3L1 CXCL14 ECRG4 EDIL3 EDNRA EFEMP1 ELN ERBB4 FBXO2 FBXO32 FGFR1 FHL2 FST GEM ID4 IGFBP5 IQCJ-SCHIP1 ITPR1 KCNMB1 KLHL29 LMOD1 MAP1B MATN2 MOXD1 MYLK OSR1 PLPP3 PRRX1 RBMS3 RSPO3 SERPINE2 SGIP1 SNAI2 ST6GALNAC5 SYNPO2 TNS1 TP63 TPM2 TUBB2B ZFPM2

Column: 41698_2025_974_MOESM2_ESM.csv--T2_7
Genes (33): ADGRV1 ANKRD37 BAMBI CA8 CLIC4 CROCC CTNND2 H1-1 H2AC8 H2BC15 H2BC9 H4C8 HES1 IER5L KCNE4 LRP1B MAPK10 MUC5B MXD1 PDZD2 PIK3R3 PLK2 PRKAR2B PTPRZ1 RAP2B RIGI ROBO2 SAMD11 SFMBT2 SOX6 TDO2 TMPRSS4 TNFRSF10D

Column: 41698_2025_974_MOESM2_ESM.csv--T2_8
Genes (50): ADH1B ANLN ASPM ATAD2 CCNB1 CDC20 CDK1 CENPE CENPF CENPP CEP55 CLSPN DES DTL ECT2 EZH2 FAM111B FIBIN GMNN H1-3 H1-5 H2BC11 H3C2 H4C3 HELLS HMGB2 HMMR IL2 IQGAP3 KIF11 KIF14 KIF18A KIF20B KIF2C MKI67 NEK2 NUF2 OPCML POLQ PTTG1 RRM2 SCT SMC4 SPOCK1 STIL STMN1 TACC3 THBS4 UBE2T ZWINT

Column: 41698_2025_974_MOESM2_ESM.csv--T2_9
Genes (48): ADGRF1 CAMK2N1 CAPN8 CDKN2B CFB CLDN1 CRABP2 CXCL6 CXCL8 DCBLD1 EDN1 EDN2 ENC1 F3 FILIP1L FN1 GALNT14 GBP1 ITGA2 ITGB6 LAMB3 LAMC2 MALL MBOAT2 MUC20 MYO1B PADI3 PDP1 PLOD2 PPP1R14C PSCA PTGS2 PXDN QSOX1 RAB32 RAMP1 RDH10 RND3 S100A2 SEMA3C SLC7A2 SOX11 SOX4 STEAP4 TAP1 TMEM45A TMPRSS11E XDH

Column: 41698_2025_974_MOESM3_ESM.xlsx-Sheet1-CD44
Genes (13): CD24 CDC20 HMGB3 MAD2L1 PCLAF PROM1 PTTG1 RPL39L SOX2 STAT3 STMN1 TK1 UBE2T
